Paper: PMC9835341
Source: Rummagene, which extracts columns of genes from supplementary tables. Genes are given as human symbols even where the study used another organism, and not in the table's order.

Column: 12864_2023_9118_MOESM4_ESM.xlsx-Sheet1-gene_name
Caption: sequencing was reliable and can be used for subsequent bioinformatic analysis. Using |log2(fold change)|≥ **1**  Additional file 4: Supplementary Table S1
Genes (238): HSD11B2, MYPN, CCN2, SMARCA1, FGB, TLE1, CHST1, ALPL, FGG, CCL1, STAG3, ADAMTS12, OLFML2A, SAXO4, TRAPPC1, CPLX1, PTPRS, SP6, ZNF235, TRMT9B, RET, P2RX6, ARC, LY6D, MALRD1, CSF2, DACH1, EEF1A2, RBM11, DYSF, KCNJ1, CP, CRYZL1, PCDHGA9, RBP5, NRG1, SGCZ, SH2D7, RAB33A, ZNF513, DLL4, SLC17A7, CD300LB, MAGEL2, TMEM72, NKX2-3, EFNA3, RRAD, DGCR2, AFAP1L2, TMEM61, NEK5, ANGPT1, OLFM4, ATF7IP2, MTTP, CD200, TNF, GRIP1, CEACAM16, EMP2, ACOD1, CERKL, YDJC, RSPH4A, FBXO48, MMP25, CFAP95, RGS8, DNAH7, PLAC9, ELMO1, ACSS1, GJB4, MARCHF3, TSNAXIP1, PRKAG3, CXCL9, ASPA, FYB1, ATP6V0A4, CRLF1, DRC10, LTB, THSD1, CREB3L3, DNAI2, HNF1A, GAS2, HCLS1, CYBB, ZNF461, DNALI1, MMP7, EDARADD, HAS3, ABHD15, C16orf46, DUSP15, LY6G6C, SLC7A9, P4HTM, GPRC5A, SLC4A4, TTC23L, USHBP1, DAB2, TSGA10, SLC13A2, COL5A2, F3, SLC4A3, G0S2, MAT1A, NTAQ1, IL19, EPO, PAPPA2, RSPH1, ODAD3, TMEM240, MAP1A, CCL4, DYNLT5, PODNL1, KIF9, GCNT1, C11orf97, SLC38A4, COXFA4L3, NES, SAMD14, IL11, LRP2, B3GNT4, NEK10, ZNF782, ISL2, CTSW, ARG1, MIMS2, ZC3H12D, FMOD, CD37, RNF144B, FANK1, ZEB2, PEG10, PECAM1, GPI, CCR7, BMP10, ADCY9, AGAP2, CAPS2, SLC7A2, CTHRC1, FAM114A1, LRRC51, APC2, ABCC11, ENDOV, MMRN2, SPATA6L, CCL5, NUP62, HPD, DNASE1L2, TCF7, EFHB, AGXT, ZNF165, VWA3A, ZNF226, HYDIN, SYT17, NOTCH3, SAMD11, RAB26, PLBD1, MTURN, SERPINA1, STRA6, TTC29, GALNT12, TCHHL1, GC, GZMB, ZSCAN12, OPN4, TMEM204, TRARG1, HMGCL, MT-ND3, ZNF180, ENPP6, PGA5, KCNJ16, CCDC28A, ENY2, MAGIX, CCN1, CALML4, KCNN4, ATL1, PGBD2, ADGRF4, GPR75, TMC5, PRR19, HNF4G, PLEK, PLK2, CHST4, APLP1, MORN5, ACVRL1, C1QL4, ZNF45, S100A9, FGFR1, ST6GAL1, COL17A1, SULT2A1, ACVR2B, MGMT, RASL12, SACS, TLCD2, COL1A1, STAC2, PRSS53, SAMD13, GPR37, PIK3R6, ADGRG6, CALD1, C9orf152

Column: 12864_2023_Article_9118.nxml--gene_name
Caption: bioinformatic analysis. Using |log2(fold change)|≥ 1 and p-value < 0.05 as the screening criteria, **3**  Most significantly enriched top 5 up- and downregulated genesENSSSCG00000028810PLK2CCN2ENSSSCG00000014931ENSSSCG00000040926ENPP6GPILY6DENSSSCG00000018061ENY2
Genes (6): GPI, ENPP6, CCN2, LY6D, PLK2, ENY2
